Paper: PMC10033407
Gene lists read by software from the paper's tables and supplementary files (Rummagene). Names were converted to human gene symbols, whatever the organism studied; row order is not kept.

Column: 41591_2023_2211_MOESM2_ESM.xlsx-Supplementary_Table_1-Gene; 41591_2023_2211_MOESM2_ESM.xlsx-Supplementary_Table_2-Gene
Genes (254): ABCA12, ABCA4, ACO2, ACTA1, ACTG1, ACTG2, ACVRL1, ADGRV1, ADNP, AHDC1, AICDA, ALMS1, ALOX12B, ALPK3, ANKRD11, ANO10, APOE, ARID1B, ARPC3, ATP6V0A4, AUTS2, BAG3, BCL11A, BCL11B, BCOR, BEST1, BMPR2, BRPF1, CABP4, CACNA1A, CACNA1F, CACNA1S, CAPN3, CCDC39, CCDC40, CDH23, CDH3, CELSR1, CEP290, CERKL, CERS3, CHD2, CHD8, CHM, CNGA3, CNGB1, CNKSR2, CNOT3, COL18A1, COL1A1, COL1A2, COL2A1, COL4A3, COL4A4, COL4A5, CRB1, CRYBB2, CTNNB1, CTSC, CYP1B1, CYP27B1, CYP4F22, CYP7B1, DDX3X, DEPDC5, DNAAF5, DNAH11, DNAH5, DNAI1, DNAJB11, DRAM2, DSG1, DSP, DYRK1A, ECEL1, EDA, EHMT1, ENG, ERF, ERG, EXPH5, EYA1, EYS, FAM222B, FLNC, FMN1, FOXJ1, FOXP1, FRMD7, FZD4, GATA6, GBA1, GHRHR, GJA3, GMPPB, GNB1, GNE, GPR143, GPR156, GRHPR, GRIN2B, HBB, IFITM5, IFT140, IGF1R, INPP5E, INPP5K, INSL4, KAT6A, KCND3, KCNV2, KDM5B, KDM5C, KMT2A, KRT14, LCA5, LDLR, LOX, LOXHD1, LRP5, LRRC7, LZTR1, MAP1B, MECP2, MED13L, MFN2, MFSD8, MICU1, MITF, MME, MORC2, MPPE1, MYBPC3, MYH7, MYO15A, MYO6, MYO7A, MYOT, MYT1L, NAA15, NDUFV1, NEB, NF1, NFKB1, NHS, NKX2-1, NKX2-5, NR2E3, NUP107, NYX, OBSL1, OCA2, ODAD1, OPA1, OTOA, OTOF, PAH, PAX6, PCARE, PDE6A, PDE6B, PHYH, PIEZO2, PKD1, PKD2, PKDCC, PKHD1, PKLR, PKMYT1, PLA2G6, PLS3, PMEPA1, PNPLA1, POGZ, PPP1CB, PRKCG, PRKN, PROM1, PRPF31, PRPH2, PURA, PYROXD1, RAB35, RAB3A, RHO, RLBP1, RP1, RPE65, RPGR, RPL10A, RPS19, RSPH4A, SACS, SCN1A, SCN2A, SCN8A, SEC63, SELENON, SERPINB3, SETD1A, SETD5, SH3TC2, SHANK3, SLC12A3, SLC24A5, SLC26A4, SLC34A3, SLC38A8, SLC39A8, SLC7A9, SMCHD1, SOD1, SON, SOX10, SPAST, SPATA7, SPG11, SPG7, SPTA1, SRP9, SSBP1, STRC, STUB1, SYNE1, SYNE4, TBX20, TCAP, TERT, TGFBI, TNNT2, TPM1, TPO, TRIP12, TSC2, TSPAN12, TSPEAR, TTN, TUBA1A, TUFT1, TULP1, TYR, UBAP1, UBAP1L, UCHL1, UMOD, USH2A, USP33, VPS13B, WAC, WAS, WDR62, WFS1, WWOX, ZC4H2

Column: 41591_2023_Article_2211.nxml--Gene
Caption: We found **1**  Plausibility scoring of the 19 previously unknown genetic associations identified by BeviMedERGGPR156PMEPA1FMN1LRRC7TUFT1USP33ARPC3KRT14MPPE1PKMYT1RAB35RAB3ASERPINB3WWOXFAM222BINSL4RPL10ASRP9
Genes (19): ARPC3, ERG, FAM222B, FMN1, GPR156, INSL4, KRT14, LRRC7, MPPE1, PKMYT1, PMEPA1, RAB35, RAB3A, RPL10A, SERPINB3, SRP9, TUFT1, USP33, WWOX
